Source: Rummagene, which extracts columns of genes from supplementary tables. Genes are given as human symbols even where the study used another organism, and not in the table's order.

Genes (7): GAPDH, LRRC8A, LRRC8B, LRRC8C, LRRC8D, LRRC8E, RPS20
Column: v1.xml-Table_1-Target_Gene

Paper: PMC6817373
